Gene lists read by software from the paper's tables and supplementary files (Rummagene). Names were converted to human gene symbols, whatever the organism studied; row order is not kept.

Genes (8): ABCC3 ABCC4 ABCC5 ABCG2 GAPDH RRM1 RRM2 SLC29A1
Column: oncotarget-06-10853.nxml--Gene
Caption: using the CFX96 real time PCR system (Bio-Rad). Primer information is given in Table **1**  Primer sequences used for quantitative real-time RT-PCRdCKhENT1hCNT1hCNT3RRM1RRM2MRP3MRP4MRP5ABCG2MRP1MRP2MDR1GAPDH

Paper: PMC4484424
